Paper: PMC6220837
Gene lists read by software from the paper's tables and supplementary files (Rummagene). Names were converted to human gene symbols, whatever the organism studied; row order is not kept.

Column: GLIA-66-1896-s008.xlsx-Table_S6_Oli-neu_Net_model-Unnamed_5
Caption: Supporting Information Table S4‐8  Click here for additional data file
Genes (119): ACAD9, AKT1, ANKFY1, AP2B1, ARIH1, ASF1B, ASRGL1, ATG16L1, BCL2, BUB1B, C1QTNF9, CA10, CCNB1, CCNT1, CD2AP, CDC42, CDK1, CDK5RAP3, CENPU, CEP162, CHAF1B, CNOT6L, COG2, CRTC3, CTNNA1, CTR9, CTSG, CUX1, DCTPP1, DGCR8, DICER1, DLG3, DLGAP1, EFNB2, EFTUD2, ELAVL1, ELP2, ERAL1, ESR1, FASLG, FLOT1, GEMIN4, GFOD1, GINM1, GNPDA1, GSAP, H2AX, HDAC3, ITSN2, KLKB1, KNL1, LDLR, LRP8, MAGOH, MAP2K5, MAPK8IP2, MBD4, MED1, MKLN1, MOB2, MRPS31, MXD1, MYC, MYH9, NAPB, NAV2, NDFIP2, NEDD4L, NOD2, NR1H3, NRBP1, NRIP1, NXF1, OGA, P2RY12, PAG1, PBX1, PHLPP1, PIK3R3, PLK1, POLA2, PSENEN, PSME3, RACK1, RAD51, RAP1A, RB1, RBM15B, RECQL5, RELN, RNASEH2A, RPL14, RPL23A, RPL35, RPL37A, RPS24, SCNN1A, SDC1, SIPA1L2, SLC25A41, SMS, SNAPC3, SNW1, STX6, STXBP2, TLE1, TMEM108, TNPO1, TSC22D1, TSPAN3, UFL1, UHRF1, VPS13C, VWCE, WDR20, XPO1, YAP1, ZBTB1, ZFP36

Column: GLIA-66-1896-s008.xlsx-Table_S6_Oli-neu_Net_model-Unnamed_6
Caption: Supporting Information Table S4‐8  Click here for additional data file
Genes (61): A2M, ADCYAP1, APC, BID, BRCA1, BRD4, BSG, CCR1, CENPA, CEP162, CNOT6L, CREB3, DYNLT1, EIF4A3, EPHB3, FKBP6, G3BP1, GOSR2, GREB1, HCCS, HSD3B2, KAT2A, KIF20A, LDLRAP1, LNX2, MEMO1, MLX, MUS81, MVB12B, MYCBP2, MYH9, NSL1, OTUD7B, PAX9, PHLPP2, PSMD9, PSME3, PTGFR, PTH1R, RAE1, RAPGEF5, RC3H1, REPS1, RPL35, RPL37A, RPS27A, SDCBP, SHANK3, SIPA1L1, SOX2, STAT3, SYNPO, TAGLN2, TARBP2, TLN2, TNPO1, TRIO, UBE2D2, UHRF2, UNC119, WDR1

Column: GLIA-66-1896-s008.xlsx-Table_S6_Oli-neu_Net_model-Unnamed_7
Caption: Supporting Information Table S4‐8  Click here for additional data file
Genes (60): ABCF2, AFF4, AGFG2, ALOX5, AP2M1, APP, CD274, CDK8, CEP162, CIAO1, CNOT12, CUX1, DNMT3B, DSN1, ELOC, EP300, ERLIN2, FKBP8, FOXQ1, G3BP1, GAN, GANAB, GRB2, GTSE1, H3-4, HDAC6, HNRNPA1, HNRNPUL1, HSP90B1, IKZF2, ITCH, ITGB3BP, ITSN1, MAP7D3, MAPK8IP2, MED4, MMP7, MRPS24, NFATC1, PAG1, PRKCZ, ROCK1, RPL14, RPL35, RPS24, SNRNP40, STK11, SURF2, TAGLN2, TCF12, TGFBR2, TMEM185A, TMEM216, TP73, TPM3, TUBB3, TUBG1, WDR1, ZEB2, ZNF326

Column: GLIA-66-1896-s008.xlsx-Table_S6_Oli-neu_Net_model-Unnamed_8
Caption: Supporting Information Table S4‐8  Click here for additional data file
Genes (59): AFF1, AMPH, ARRB2, ASF1A, ATP4A, B3GNT2, BAG3, BCL2L1, BRMS1, CALCOCO2, CAMSAP3, CBX8, CCT7, CEP162, CNOT9, COPS5, DCC, ELOB, FEN1, FGFR3, FOXE1, G3BP1, GCH1, HNRNPD, JUP, KAT6B, KDM1A, KPNA2, LCK, MITF, MPP7, MRPL58, NEDD8, NRIP1, OGA, PKN2, POLD1, POM121, PRDX1, PRG2, PSME3, RPS27A, SART3, SCNN1B, SLC38A1, SORBS2, SPC25, SPTBN1, SRC, SRPK1, SSR1, SYNPO, TLE1, TUBA4A, UMPS, WDR83, YWHAQ, ZNF326, ZNF526

Column: GLIA-66-1896-s008.xlsx-Table_S6_Oli-neu_Net_model-Unnamed_9
Caption: Supporting Information Table S4‐8  Click here for additional data file
Genes (59): ABL1, BIK, CDC20, CDC34, CNOT10, CRMP1, CUX1, DCC, DDX3X, DLGAP1, EIF2B2, ELOA, EWSR1, FAS, FLAD1, FOXJ2, G3BP1, GADD45A, HDAC11, ITM2C, ITSN1, ITSN2, KCNAB1, KIF15, MAPK8, MCM3, MME, MORF4L1, MRPL4, MTUS2, NDC80, NDUFA2, NSDHL, PCNA, PPARG, PRDX1, PRG2, PRKCI, PTPRJ, RARA, RBM25, RBPJ, ROBO2, RPS2, SCNN1G, SCYL1, SIPA1L2, SMC3, SPTBN1, TAB1, TAGLN2, TARDBP, TNPO1, TRA2A, TTC29, ULK1, ULK2, WWOX, ZDHHC17

Column: GLIA-66-1896-s008.xlsx-Table_S6_Oli-neu_Net_model-Unnamed_14
Caption: Supporting Information Table S4‐8  Click here for additional data file
Genes (222): ACTB, AFF1, AFF4, AGFG2, AGO1, AGO2, AGO3, AKT1, ALOX5, AMOT, AMPH, AP2B1, AP2M1, APC, APP, ARIH1, ARRB2, ASF1A, ASF1B, ATG12, ATG16L1, ATG5, AURKA, BAD, BAX, BCL2, BCL2L1, BCL2L11, BECN1, BID, BIK, BRCA1, BRCA2, BRD4, BRMS1, BUB1, BUB1B, CALCOCO2, CBL, CBX5, CCNB1, CCNT1, CCT7, CD2AP, CDC20, CDC42, CDC5L, CDK1, CDK12, CDK8, CDK9, CEP162, CHAF1A, CHAF1B, CIAO1, CNOT6L, COPS5, CTNNA1, CTNNB1, CUX1, DCC, DDX3X, DICER1, DLGAP1, DNM3, DSN1, EFTUD2, EGFR, ELAVL1, ELOA, EPS15, EPS15L1, ESR1, EWSR1, FAS, FASLG, FBXW11, FEN1, FGFR3, FKBP8, FOXG1, G3BP1, GAN, GANAB, GEMIN4, GFOD1, GRB2, GREB1, GRK2, H2AX, H3-4, H3C1, H3C6, HDAC1, HDAC11, HDAC2, HEXIM1, HINT1, HNRNPA1, HNRNPR, IFNAR1, IKZF2, IL2RG, IPO7, IPO9, ITCH, ITSN1, ITSN2, JUP, KCNAB1, KDM5B, KNL1, LATS1, LATS2, LNX1, MAPK8IP2, MAPRE2, MAX, MED1, MED15, MIS12, MITF, MLX, MME, MMS19, MPDZ, MXD1, MYC, MYCBP2, MYH9, NDC80, NDFIP2, NEDD4, NEDD4L, NEDD8, NOD1, NOD2, NRIP1, NSL1, NUP98, NXF1, PAX9, PCNA, PIGR, POLA1, POLA2, PPARG, PRDX1, PRIM1, PRIM2, PRPF8, PSME3, PTGFR, PTPRJ, RACK1, RAD51, RAE1, RAF1, RALGDS, RAN, RAP1A, RAPGEF5, RARA, RB1, RB1CC1, RBM25, REPS1, RNF130, RPL14, RPL23A, RPL35, RPL37A, RPL38, RPS2, RPS24, RPS27A, RPS3A, SCNN1A, SCNN1B, SCNN1G, SIN3A, SIPA1L1, SIPA1L2, SMC3, SNRNP40, SNW1, SOS1, SOX2, SPC25, SPTBN1, SRC, SYNPO, TAGLN2, TARBP2, TARDBP, TCF12, TLE1, TMEM231, TNIK, TNPO1, TP73, TSC2, TSC22D1, TSPAN3, TUBA4A, TUBB3, UBC, UBE2D2, UBE2L3, UHRF2, ULK1, ULK2, USP25, WDR1, WWOX, YAP1, YWHAQ, ZBTB1, ZEB2, ZMYND8, ZNF326, ZWINT

Column: GLIA-66-1896-s008.xlsx-Table_S7_Garcinol_Net_model-Unnamed_1
Caption: Supporting Information Table S4‐8  Click here for additional data file
Genes (102): A1CF, AMFR, AMOT, AMOTL2, ATF3, ATXN1, BACH1, BMF, BMPR1A, C1orf116, CAMK2D, CBFB, CBL, CD19, CD200R1, CD44, CDK9, CEP76, CHD2, CHRNA9, CKAP5, CLOCK, CNN2, CSRNP1, CTH, CUL3, DEF6, DYNLL1, EPC2, ERRFI1, EYA2, FADD, FBXL17, FBXW5, FEN1, FGFR2, FOS, FYN, FZD4, GFRA2, HADH, HECW2, HLA-B, IFRD1, IL11, INHBA, INO80, ITGB2, JAK2, LDLR, LMO1, MAFG, MAP3K4, MAPK1, MAPKAPK5, MBIP, MEF2A, MRTFA, MSN, NAGK, NCOR1, NFKB1, NPR3, PDGFB, POU5F1, PPP2R1A, PPP4C, PTPN11, RAB27A, RANBP2, RELN, RET, RICTOR, RIPK2, RNASEH2B, RND3, RNF2, RPL10, SFTPD, SIAH2, SLC31A2, SNAP23, SOD1, STAT1, STX11, TBK1, TEX264, TLE2, TLE3, TNFAIP3, TOR3A, TRAPPC12, TRIM27, TRIM28, TRIO, TRIP13, TXN, UBE2L6, VSIG2, WDR5, XPO1, ZBTB38

Column: GLIA-66-1896-s008.xlsx-Table_S7_Garcinol_Net_model-Unnamed_5
Caption: Supporting Information Table S4‐8  Click here for additional data file
Genes (196): ACSS2, ACTR2, ACTR5, ACVR2B, ADAMTSL4, ADH1A, AMOTL1, ANP32A, APOBEC1, APP, ARHGAP35, ARHGEF2, ARID5A, ASCL1, AURKA, B2M, BATF, BCL10, BCL2L1, BMAL1, BMP2, CAMK2D, CASP8, CBR3, CCDC6, CCNB1, CD200, CDC25A, CDK10, CDKN1A, CEBPG, CLIC1, COPS5, COPS6, CR2, CTBP2, CTR9, CXCL10, CYB5R1, CYB5R2, DMBT1, DNMT3L, DOK5, E2F6, EGLN3, ELAVL1, ELK4, EMX2, ENTREP3, EPC1, EPRS1, ERRFI1, ESR2, EVA1C, FAS, FFAR2, FGF5, FOXK2, FOXP3, FYB1, GAB2, GADD45B, GATA3, GBP3, GDNF, GRHL1, H2AX, HDAC1, HECW2, HERPUD1, HEXIM1, HMOX1, HOMER1, HOMEZ, HSPB2, HSPB3, ICAM1, IRS1, JUNB, KARS1, KCNJ10, KCTD9, KLHL42, KPNA2, KRT40, L3MBTL2, LCP2, LIF, LONRF1, LPAR6, LPL, LRRK2, MAFF, MAGEA11, MAGEC2, MAGEE1, MAP3K20, MAPK1, MAPK6, MBP, MDFI, MDM2, MEPCE, MORF4L2, MTHFD2, MTUS2, MYH7, NANOG, NDP, NDRG1, NEDD4L, NFATC2, NFE2L3, NFIL3, NFKBIA, NPAS4, NPPB, NR4A1, NSMCE4A, NUPR1, PALS1, PDE4DIP, PLEKHF2, PLK2, PPFIA1, PPP1CA, PPP1R15A, PPP2R5D, PPP4R2, PRG2, PRKAB2, PRKAR1A, PRR5L, PTPN2, RANBP9, RAP1A, RAPGEF3, RBBP5, RBBP7, RGS2, RNASEH2A, RND1, RNF130, RNF19A, RUNX1, RUNX1T1, RUVBL2, SALL2, SETD1B, SH2D3C, SIX1, SLC25A25, SMAD3, SMARCB1, SNCAIP, SNX2, SOCS1, SOX2, SPRY2, SQSTM1, SRF, SRPRB, STK40, STMN4, STX11, SUMO2, SYNCRIP, SYTL2, TACC2, TANK, TIPARP, TIPE1, TPM1, TPM4, TRAF1, TRAF3, TRAPPC1, TRIM39, TRIO, TSC1, TTI1, TUFT1, TXNIP, UGGT1, USP53, VARS1, VCAM1, VEGFA, VLDLR, WWP2, YARS1, ZBTB10, ZBTB32, ZBTB38, ZEB1, ZFP41

Column: GLIA-66-1896-s008.xlsx-Table_S7_Garcinol_Net_model-Unnamed_6
Caption: Supporting Information Table S4‐8  Click here for additional data file
Genes (100): ACVR1, AP2B1, BMI1, BYSL, CCL7, CCN4, CCNE1, CD44, CDC23, CDC5L, CDKN1B, CENPU, CKS1B, COG6, CREB1, CSNK1E, CXCR3, DDIT3, DDR1, DERL1, DHX29, DOK3, EEF1A2, ERRFI1, FAF1, FAM133B, FASN, FN1, FOXR1, GADD45A, GRHL3, GTF2A1L, HEXIM2, HLA-A, HNRNPA1, HOMEZ, IARS2, ING4, IRF3, JDP2, KAT2A, KDR, KRTAP10-3, LAMB3, LIFR, LPIN1, MAP4K4, MAPK3, MDC1, MEF2C, MRPL38, MYBL2, MYH4, MYLIP, NME7, NTAQ1, NUPR1, PHF10, PIN1, PRG2, PRSS50, PSMC1, PTPN2, PVR, RAB39B, RABAC1, RANBP10, RARS1, RUVBL1, RXRA, SALL2, SCNN1A, SERTAD2, SGK1, SHC1, SIRT1, SMARCA4, SMARCB1, SNCAIP, SNRNP200, SOX2, SRC, STX11, TBL2, TEX264, TFAP4, TGFB2, TNFAIP3, TPM2, TRAF1, TRIM25, TSPAN18, UBXN11, VANGL2, VASP, VAV1, WDR82, WWOX, XRN2, ZBTB16

Column: GLIA-66-1896-s008.xlsx-Table_S7_Garcinol_Net_model-Unnamed_7
Caption: Supporting Information Table S4‐8  Click here for additional data file
Genes (95): ACAA1, ACTR8, ADAMTS1, AP1M1, ARHGEF2, ASNS, ATF3, BATF3, BBOX1, BMF, BMPR1B, BRD4, BTRC, C1orf226, CBFA2T2, CCDC85B, CCND1, CD109, CD44, CDC20B, CDK1, CEBPB, COPS5, DAZAP2, DBN1, DLK1, DOK5, DPPA4, DYNLL2, EEF1A2, FASN, GDF15, GOLGA2, GRAMD1B, H3C1, H4C1, HDAC3, HDAC5, HIF1A, HPS1, HSPA5, ID3, IKBKE, JUNB, KAT5, KCTD9, KIF20B, KRT40, KRTAP10-9, LENG1, MAFF, MAFG, MAP1S, MAPK8, MAPT, METTL13, MIDEAS, MSN, MTX3, MYC, NCK2, NIPSNAP1, NLGN3, NOD1, OTUB2, PARD6B, PCGF6, POM121, PRKAA2, PRMT2, PTPRS, RAI2, RAN, RAPGEF3, RPS6KA5, SCNN1B, SERPINE1, SETD1B, SIAH2, SLC3A2, SMARCA4, SMC6, SOX21, SYTL2, TEAD4, TOLLIP, TRAF4, TRIM5, TTK, TXNIP, UBQLN4, USP53, VAV2, ZDHHC17, ZNF250

Column: GLIA-66-1896-s008.xlsx-Table_S7_Garcinol_Net_model-Unnamed_8
Caption: Supporting Information Table S4‐8  Click here for additional data file
Genes (92): ACTL6A, ARHGEF2, ARID1A, ATF1, ATF2, ATL3, AURKC, BCAR1, BCL7A, CAPN15, CASP10, CCNJL, CDK1, CENPU, CREB3L2, CRKL, CSF2, DARS1, DBF4B, DHX9, DNAJA1, DNTTIP1, EGFR, ENG, EZR, FHL1, FHL3, GLP1R, GOLGA2, GRB2, GXYLT2, H3C1, HLA-F, HSPB1, IER3, IKZF2, INKA1, KDM1A, KIF20B, KPNA2, KYAT3, LDHA, LDLR, MAD1L1, MAFG, MAP3K7, MAPK8, MBIP, MDM4, MTHFD2, NCOA1, NFATC2, NFIL3, NFKB1, NFKB2, NOTCH3, PAK3, PAPSS1, PCGF1, PIDD1, POMGNT2, PRG2, PRMT2, PSMA3, PTEN, RBL1, RBPJ, REL, RIPK2, RUNX2, SH2D2A, SIN3A, SIX1, SYTL2, TAL1, TCTN2, TERF1, TK1, TNFAIP8, TNIK, TP53BP1, TP53BP2, TRAF4, TRAF6, TRIB3, TRIM55, VPS29, VTN, XRCC6, YARS1, ZBTB10, ZEB1

Column: GLIA-66-1896-s008.xlsx-Table_S7_Garcinol_Net_model-Unnamed_9
Caption: Supporting Information Table S4‐8  Click here for additional data file
Genes (93): ABCG8, ACTA2, AFF1, APLN, APP, ARHGEF3, ARID5A, ARNT2, ASPG, ATF4, B2M, BACH2, BATF, BCL2A1, BIRC3, BMP2, BUB1B, CAPZA2, CARD8, CCNK, CD44, CSF1, CTH, CUL3, CXCL2, DERL1, DEUP1, DNAJA2, EGFR, EP300, ERBB2, ERBB3, ETS1, FBXW7, FHL2, FOXL2, FYB1, HBEGF, HDAC2, HMG20B, HNRNPA2B1, HOMEZ, HOXC4, HSPB2, KPNA2, KPNB1, KRAS, KRTAP10-9, LDLRAD4, MAP1LC3A, MAP2K6, MAP3K5, MAPK8, MAPK9, MPP3, MYB, NF2, NFATC2, NTAQ1, NUPR1, OTUB2, PDGFB, PPME1, PRKN, PTPN6, PTPRD, RAB2A, RAD51, RBCK1, RBM26, RBPMS, RUNX2, SCNN1G, SGTA, SIAH1, SOX2, SPRY2, SPTBN4, SUSD4, TBC1D14, TFIP11, TFPT, TLE5, TNFAIP2, TNIK, TRAPPC3, UBE2D1, UBE2L6, UNK, USP53, ZDHHC17, ZEB1, ZNF212

Column: GLIA-66-1896-s008.xlsx-Table_S7_Garcinol_Net_model-Unnamed_12
Caption: Supporting Information Table S4‐8  Click here for additional data file
Genes (239): ADAMTS1, AFF1, ALDH1L2, APLN, APP, ARHGEF2, ARID1A, ASNS, ATF2, ATF3, ATF4, AURKA, BACH1, BATF, BBC3, BCL2, BCL2A1, BCL2L1, BCL7A, BIRC2, BIRC3, BMF, BRCA1, BRD4, BRIP1, BTRC, CAMK2D, CARS1, CASP10, CASP8, CBFA2T2, CBFB, CBL, CCND1, CCNE1, CCNT1, CD44, CDC25A, CDK1, CDK2, CDK9, CDKN1A, CDKN1B, CEBPG, CRK, CRKL, CSF1, CSF2, CTH, DARS1, DAXX, DCAF1, DDIT3, DHX9, DNAJA2, DOK5, DUSP10, DUSP16, DYNLL2, EEF1A2, EGFR, ELAVL1, ELOC, EPRS1, ERBB2, ERRFI1, EVA1C, EZR, FADD, FAF1, FAS, FASLG, FASN, FEN1, FHL1, FN1, FOS, FOSL2, FYB1, GAB2, GADD45A, GDF15, GOLGA2, GRAP2, GRB2, H2AX, HBEGF, HDAC1, HDAC2, HDAC3, HECW2, HEXIM1, HEXIM2, HNRNPA1, HNRNPA2B1, HOMEZ, HOXC4, HSPB2, IARS1, ICAM1, IER3, IKBKE, IRS1, ITCH, ITGAL, ITGB2, ITSN1, JAK2, JDP2, JUN, JUNB, KARS1, KDR, KPNA2, KPNB1, LARP7, LARS1, LCP2, LONRF1, LRRK2, MAFF, MAFG, MAP1LC3A, MAP3K5, MAPK1, MAPK14, MAPK3, MAPK6, MAPK8, MAPK9, MAPKAPK5, MBP, MCL1, MDC1, MDFI, MDM2, MDM4, MEPCE, MSN, MYBL2, MYC, NANOG, NCOR1, NDRG1, NEDD4L, NEURL4, NFATC2, NFKB1, NFKB2, NFKBIA, NLGN3, NOD1, NR4A1, NRP1, OPTN, OTUB2, PARD6B, PCNA, PDGFB, PIK3R1, PLXNA1, POMGNT2, POU5F1, PRKAA1, PRKAA2, PRKAB2, PRKAG1, PTPN11, PVR, RAB2A, RAB39B, RANBP9, RAPGEF3, RARS1, RBL1, REL, RELA, RGMA, RIPK2, RPL10, RUNX1, RUNX1T1, RUNX2, RXRA, SALL2, SCNN1A, SCNN1B, SCNN1G, SGK1, SH2D3C, SHC1, SIAH2, SIN3A, SIPA1L2, SLC3A2, SMAD3, SMARCA4, SMARCB1, SMURF2, SOCS1, SOX2, SOX21, SPRY2, SQSTM1, SRC, STK40, STX11, SYNCRIP, TANK, TBK1, TFAP4, TNFAIP3, TNIK, TP53, TP53BP1, TRAF1, TRAF2, TRAF3, TRAF6, TRIO, TXN, TXNIP, UBC, UBE2D1, UBE2L3, USP53, VANGL2, VAV1, VAV2, VCAM1, VEGFA, WWP2, XPO1, XRCC6, YAP1, YARS1, ZBTB16, ZBTB32, ZDHHC17
